Paper: PMC7851020
Source: Rummagene, which extracts columns of genes from supplementary tables. Genes are given as human symbols even where the study used another organism, and not in the table's order.

Column: 10565_2020_9525_MOESM3_ESM.docx-0-Gene
Caption: (RT-qPCR) were used for molecules detection and performed as previously described (Wu et al. **2**)  (DOCX 17 kb)
Genes (9): ALDOA, ENO1, GAPDH, HK2, LDHA, PGK1, PKM, SIX1, SLC2A1
